Paper: PMC10776631 (part 1 of 4)
Gene lists read by software from the paper's tables and supplementary files (Rummagene). Names were converted to human gene symbols, whatever the organism studied; row order is not kept.

Column: 41467_2023_44186_MOESM5_ESM.xlsx-FigS8B_bot-gene_convert
Caption: Source Data
Genes (149): MAML2 DHDH PAM ABCC4 SLC13A3 ATP6V1B1 TBC1D1 PDGFC CLIC5 TBC1D4 KCNJ15 G6PC1 PDZK1 PRKCH CALD1 TCF4 NFIA EBF1 RAPGEF2 CACNA2D1 SEMA6A PPM1L ANK3 MTSS1 MSRA TSPAN5 GLDC PLCL1 TTC28 EXOC3L2 SLC4A4 NDRG1 SVOPL GALNT18 TINAG COBLL1 MCTP1 DPYD SLC27A2 PDE1A ZNF521 PTPRO LRP2 PLPP1 ZEB2 ADGRF5 NEDD4L COL3A1 GLIS3 TRABD2B ARHGAP26 KHK PPP1R16B ITGA9 TANC1 ST6GALNAC3 MEIS2 SLC47A2 RASGRP3 ERG MECOM EXT1 FRMD4B ARHGAP10 FLT1 SLIT3 TIE1 COLEC12 PRODH2 ADAMTS16 SCN7A SLC16A10 FBP1 ALPL SYTL2 RFTN1 EFNA5 COL15A1 C7 SLC13A1 MIOX KLHL3 ATP6V0A4 EGFLAM DAB2 TSHZ2 PODXL NID1 EGF CHN2 TOX SAMD4A MRC2 HNF4A LHFPL6 PLXDC2 CLDN10 TNXB IGFBP4 IGSF11 LPIN1 TEK ETS1 SLC16A7 TRPS1 SLC34A1 PTPRD SH2D3C NFIB ETNPPL THRB ACSL1 SLC7A8 DYSF MAPT EPAS1 CDH6 FBLN5 NRXN1 EHD4 PTPRB LDB2 GLIS1 LRRC8D BNC2 NR3C2 FBLN1 PECAM1 FGD5 DPYS RARB RBMS3 CCBE1 NOX4 PDE7B CUBN FLI1 LTBP4 MSRB3 ENG DLC1 STXBP6 PCSK5 GPC6 KLF12 SLC13A2 CA12 PREX2 LIMCH1

Column: 41467_2023_44186_MOESM5_ESM.xlsx-FigS8B_top-gene_convert
Caption: Source Data
Genes (673): ANK3 CDK14 DEPTOR COL8A1 TEC FGFR2 OGDHL PPARGC1A PTPN14 AGTR1 EGF PBX1 EML1 DPYS ADAMTS5 ANO3 LAMA2 RFTN1 ITGB8 SLC16A9 CLDN10 RNF152 TGFA DACH1 SRGAP1 TMEM52B OXCT1 PDZK1 SLC16A10 ARHGAP26 TTC28 SYNE1 FLT1 GK HNF4A GALNT18 MEF2C TLDC2 KCNIP1 MAGI3 LMO2 MAML3 SYTL2 NR3C2 XPR1 LIN7A STAMBPL1 ATP2C2 PPP1R9A GUCY1A1 KLF12 SEMA6B PKP4 STON1 SH3D19 TMEM72 PIK3R1 COL6A3 COBLL1 RUNX2 COL4A3 NAV2 STAC GUCY1A2 ERG MAN1C1 SGK1 CALCRL PLCL1 GNAQ BCAT2 MECOM SLIT2 ANKRD33B ARHGAP31 ARL15 FAM13A DTNA SCN7A ATP6V1C2 AP1S3 SDK1 ADARB1 TOX CUBN KCNJ1 SLC4A4 MCC MRC2 STK32A FYN PDGFD ADAMTS16 THSD7A PAPPA FAH CRYL1 ITGA9 CPQ DAPK1 PLEKHG1 SH2D3C ZNF366 PLEKHG4B PAX8 GUCY1B1 B4GALNT3 MTCL1 SLC9A2 P3H2 SLC13A3 RIMS2 FILIP1L SMAD3 OSBPL3 CACNB4 ACTN1 FILIP1 BICDL1 CPED1 TMEM207 RARB TRERF1 PDLIM1 PDGFRA CSGALNACT1 TFAP2B COL6A1 RCBTB1 NCKAP5 MBNL1 WNK4 PXYLP1 TINAG SCTR IQGAP2 KLF7 TNNT3 SDC2 MTCL2 MXRA8 UST GRK5 ADAMTS9 NTRK2 NFIA CERS6 DAB2 TBC1D4 CASR ADAMTS6 ADCY5 CADPS NOX4 ITPRID2 GCNT1 MCF2L TYRO3 RHCG KALRN ETS1 KL SVEP1 CHST15 DTX1 TIMP3 SPOCK1 EXOC3L2 PLEKHA2 SLC13A1 SETBP1 TRPM6 PRDM6 WWOX NHS PREX2 USP53 HSD11B2 ADGRG6 RBFOX1 CCBE1 PDK1 KHDRBS2 DLC1 PDE8B ME3 PAPSS2 ZNF385B SH3RF1 GALNT13 RBMS3 SLC43A1 RAPGEF5 PDE1A CCDC148 PCSK5 SLC5A8 SLC26A4 ARHGAP18 CLIC4 RHOJ DOCK8 GPC5 COL15A1 SLCO4C1 PCK1 ALPL PAM MSRA SLC34A1 RYR3 FLI1 GATA3 KIAA1671 DNM3 BZW2 MYH9 ZBTB16 HIP1 LARGE1 LMO7 CACNA1D GRB14 FRMD3 ANO1 NRP2 RHOBTB1 PDE1C SLC38A1 IGF1R SMYD3 EPHA7 RASAL2 FHIP1A ST6GAL1 PLCL2 TMEM178A KHK KIF21A STK39 GLIS3 FHL2 GLDC OSBPL10 TMPRSS2 GSTCD COL3A1 DEFB1 PTPRO CNTNAP2 DOCK6 SLIT3 LHFPL6 CHN2 EBF2 CDK6 DST ZDHHC14 FRK FIGN TSPAN5 DCDC2 ZFHX3 MAPK10 MSRB3 PPP1R16B STRIP2 SLC9B2 SALL3 SLCO3A1 SLC47A2 COL16A1 DPYD PAX2 NRXN1 SLC7A8 EPB41L2 BNC2 DNAJC12 EPB41L1 LMX1B PYROXD2 WNK1 FRY CPE IRS1 BCL2 ACSL1 GPAT3 MLLT3 TGFBR3 FBP1 STXBP6 PIWIL4 ADGRL2 MME SGPP2 SLC26A2 MPPED2 LPIN1 ALDOB ADGRL3 PDE7B SVIL RAD51B RGS6 SKAP1 SH3BP5 XYLT1 DYSF FOXP2 SLC9A3 ETNPPL FHIT GRIP1 PRODH2 HOXD3 PTGER3 PDGFRB MYO1B TMEM140 NCALD CLTRN RBMS1 OSBPL6 WT1 DIXDC1 DHDH NPNT SLC5A12 SRGAP2 CLDN16 ABCA1 PPFIBP1 TCF4 SORCS3 PLXNA4 PPP1R1A ZBTB7C TENM3 ANO6 SIM1 HS6ST2 RNF150 KCNN3 MYOF CHST10 CACNA2D1 LBH RAPGEF2 TRPS1 SAMD12 CTSC RGL3 IGFBP5 ST3GAL6 CATSPERG PRKCA PRKCE PTK2B C2 SLCO2A1 MCTP1 ESRRG PDLIM5 ATP8B1 ACMSD EDNRA BLNK CDH2 KIRREL1 FGD5 SOX5 TSPAN7 BHMT RIPOR3 CPVL SCNN1G NXN CPM LTBP4 ARHGAP28 EHD4 STXBP4 TBC1D1 PRKCH PSD3 PTPRB SLC12A1 HPSE2 SIM2 CDH11 ARHGEF2 TSHZ2 ENOX1 AFMID GPC6 OLFML3 LHX1 ZNF423 ATP2B2 SLC16A7 ABCC4 MTHFD1 ARHGAP10 MAML2 CTIF PHYHIPL CORO2B TPD52L1 ABR CLIC5 ADGRA2 LDB2 SLC2A1 PPM1L ZFPM2 IGSF11 MEGF11 LRRFIP1 MIOX FA2H CPEB3 GAS7 TCF7L1 SLC12A3 FOXP1 VAV3 FBLN1 STIM1 C1S DTNB PTPRM SATB2 BCAS1 RASGRP3 RERG CACNA2D3 FMNL2 ARHGEF15 NFIB EFNA5 PLPP1 HK1 GLIS1 TCF21 EBF1 CDKL1 RASGEF1B CDH6 TPM1 RAB6B LAMA1 STARD9 SLC12A2 NEDD4L WDR72 TNS2 TFCP2L1 COL12A1 ACACB ADAMTS12 NRG1 STK10 MAP3K13 TSPAN18 GLS NUAK1 PID1 DISP1 KANSL1L PLA2R1 EXT1 TOX3 LRMDA TENM2 LTBP1 LIMCH1 ADGRF1 PTPRD SAMD4A THRB DCN SLC13A2 COL4A4 ST6GALNAC3 SLC25A21 WIPF1 KLHL3 PITPNC1 TRPM7 DPEP1 EFEMP1 KCNMA1 LRP1 TNXB ARHGEF26 ADAMTS3 SLC6A6 IMMP2L EPHA3 COL14A1 TPM2 VEPH1 GALNT17 EPS8 RAP1GAP2 GHR CES1 CTNNA3 LAMA4 SASH1 GPRIN3 LAMB1 TIE1 RORA HOXC6 TRIM2 IGFBP7 COL6A2 AGAP1 DMXL1 HMCN1 CALD1 CA10 FXYD2 ESRRB HTRA1 DOCK4 HECW2 COLEC12 SLC60A1 PKHD1 LRP2 COL1A2 PDE2A ENG G6PC1 NAALADL2 KCNJ10 PDE3A FREM2 LRRK2 NR1H4 TRABD2B PIK3C2B AFF3 BDH2 SCNN1B MCTP2 GCLC SEMA3D TBC1D9 ADGRL4 INPP5J MEIS1 EPB41L4A CGNL1 PAH EYA4 PLPP3 CREB5 PTER DAAM2 KCTD1 TEK PTPRK SEMA3E FN1 ARHGEF18 TNFAIP8 CORIN KCNJ15 MYO1E PRR35 PDGFC GNG7 ADD3 ENPP1 IL34 DNHD1 FGF14 IGFBP4 CADM1 NPHS1 PLCB1 PDZD2 RIMKLB RASGRF2 TACC1 ARHGAP24 PDCD1LG2 ZNF521 GRHL2 TSC22D1 FMNL3 SACK1B MEIS2 RECK LYVE1 FRAS1 NID1 ARHGEF3 PRDM16 SLC22A8 ADGRF5 RPH3AL SEMA6A ADAMTS17 TRAF5 NTN1 KCNK5 CA12 SMOC1 PDE8A ATP6V0A4 SHROOM4 RAB3B SHANK3 APBB2 PECAM1 UTRN FMN1 TNIK LRRC8D PARVA SDSL MTSS1 RASSF8 CNNM2 ZEB2 SPNS2 ADAMTS2 ATP6V1B1 TOM1L1 CYTH3 MAPT PTPRG EMCN PODXL HIVEP2 PHLDB2 UNC5D EPAS1 SCNN1A FBLN5 PLXDC2 CHST11 EGFLAM NDRG1 DSE TANC1 SLC27A2 CTNND2 NOSTRIN CLSTN2 ITGA1 SVOPL SORBS1 JAM3 NPR1 C7 SPTBN2 AXL ENTPD1 EFHD1 FRMD4B ABCA9 PC HPGD ROR1 SLC8A1 PDE10A

Column: 41467_2023_44186_MOESM5_ESM.xlsx-FigS11B-gene_convert
Caption: Source Data
Genes (1652): TAX1BP1 TAF15 RASEF PRKD1 SMC5 CTH EXTL3 CDC73 DGKH USP53 FEM1C PTEN MAPK8 TOX TNRC6B MBNL2 FOXP2 GOLGA1 COLEC12 ATP13A3 SENP5 ADGRA3 BAZ2A CPA1 RAB4A KLF12 HERC2 VAV3 KCNMA1 CACUL1 CACNB2 KAT2B CPA2 RETREG1 NDFIP2 RBM17 ERI2 SLC10A7 GPR160 VPS8 PTGES3 ASPH KRAS PDE7B DHX35 NDUFAF2 SMARCC1 SIPA1L3 DMD AMBRA1 FRMD4B FLNB STK36 CTRC GPR155 UBQLN4 TCF20 TSC22D1 SIN3A PDGFA EML4 NAV3 CNOT6 WIPF3 NAA20 CCNI TRAPPC9 PRKG1 RFC1 TRIP11 ZNF512 GLIS3 DNAJC6 NR5A2 PLEKHG3 SIGIRR SLC26A7 CLSTN1 PTP4A2 ZNF280D LIPC SAMD8 THADA TTC13 NUFIP2 RABGGTB NDST1 ERCC6 FARS2 PTGER3 SMARCA4 KPNA1 SLC7A11 AQR USP3 DCPS ALG5 GATM BHMT PTPN21 NADK2 SAMTOR ANKMY2 DDX46 LTN1 CAMKMT CCAR1 FRMPD3 TMED2 MSRB3 SYTL4 PRKD3 ADCY10 LRRFIP1 BBX EPS8 GALNT11 FNDC3B MAP3K13 KDM7A SOS1 LIN7A ITGB5 ZC3H10 ZXDC NFIX SLC35F5 TMEM63A SYN2 URI1 CFDP1 HIPK3 PRKAB2 EPHA5 IVNS1ABP ERC1 ZFAND3 RBMX CCDC93 PLXNB2 DONSON RNGTT AASS UPF1 EDEM1 DCP1A RNF215 SNAPC3 ABCE1 ANO6 SHROOM3 EHBP1 NIT2 HIVEP3 MAML3 GIGYF1 FAT4 NR6A1 PAIP2 EIF4G2 EXOC4 FNIP2 TRPC1 ARHGAP10 AFMID TENT5C FBXW8 MYO10 GRB10 TRMT1L SPOPL PREX2 PPP3CA NEK7 ATP11A MAML1 TMEM214 HERC3 ACAP2 DNMBP CPNE3 TGFB2 THSD7A SLC17A9 IQGAP2 ARHGAP32 IL22RA1 RBM5 CRADD COG7 ASXL1 MAPRE2 MED13 CALU DIP2A PLPP1 DDX5 SLC31A1 KCNQ1 SYCN DNASE1 ZMYM2 RB1 SLC9A7 MTCH2 MID1 MINK1 PTBP2 ALDH1L1 NUMA1 CALCOCO1 RNF216 DNER ALDH1A2 RPAP2 PHLPP1 LURAP1L RPL5 LAPTM4B TASOR2 PAPPA CHCHD3 PTPN9 SLC6A9 INPP5F AIFM1 SEC62 DEPTOR MT-ND3 NMT2 ARHGAP12 RBM39 ADCY9 PDIA2 ST8SIA6 MTMR9 DDHD1 SUPT3H SERPINI2 PHACTR2 FAM13A CCT4 GPATCH8 AHSA1 NRG3 WNT5B SLC49A4 RALGPS2 VSIG10 GOLM2 PARD3B AIG1 SVIL RAPH1 LARP1 KAT6B CTSA ILKAP PLPP3 P4HA1 RABGAP1 MOSPD1 AMMECR1 HSPA5 SH3PXD2A PAK2 ESCO1 ZDHHC20 SPOP SLC6A11 ITGA6 PLXNA4 CHPT1 HPSE MOB4 RRAS2 IMMP2L ANKH HNRNPA3 AOPEP RABGAP1L ATL2 ASCC3 ARFGEF3 STX8 UIMC1 NUP188 WIPF2 PRDM16 CDIN1 USP9X DENND2B SHANK2 AMOTL1 TTLL5 IRF2 CSNK1G2 GLS ANKRD44 EIF2S2 RBBP8 MYO5C HP1BP3 ALDH1L2 KLK1 SCAF11 DISP1 TNS2 PSPC1 SCNN1B KPNB1 SLC16A10 NR1D2 ELF2 RPRD1A ASH2L SEMA4D CD47 DOCK9 GCG CNNM3 ABCA3 SYCE1L CRIM1 PATJ HIKESHI MUC1 COQ7 ARID4B SH3GLB2 FMN1 PELI2 LAMA5 KDM5A TLN2 GALC FOXN3 MYO1E RIPK2 WWP2 CAPN7 SNTB1 CEP295 KANK1 RAPGEF5 SH3RF2 VILL LAMP2 SIK2 SLC39A5 TMEM171 CHORDC1 NAA50 GTF2E1 ANKRD12 BMS1 PCCA FKBP14 RNF128 CCNT1 REV3L RAF1 MCCC1 FARSB SRRM1 MORF4L1 STRN3 DCLRE1C SKIL EIF4G3 MACF1 TCEA1 BTBD10 ABCD3 PHTF2 MT-CYB KPNA4 PLCE1 MT-CO1 ZNF638 DENND4A SOCS5 PLBD1 PHLDB2 RSU1 FAF1 TRAP1 CASK SMAP1 PTPRJ UBE2E3 MTUS1 TTC3 WDR6 TRABD COQ8A MLLT10 FBXL4 HSDL2 LIFR PPM1H ACVR1 GAS2 CRACDL SUCLG1 EPB41L5 MFN1 PTPN12 ELP4 AGXT2 SCFD2 COPA NEDD4L PSME4 BMAL1 MAP3K5 LMO7 ECE1 MAPK14 CMSS1 RNF19A FKBP4 TXNDC11 HIVEP1 TPD52 KIF1B TMEM165 GATA4 MRPL42 HECTD1 DTNA PKP4 RBM3 PDSS2 IGF2R TMEM117 DNAJC1 MAPKAPK2 ACACB NCOA1 TULP4 SLC25A27 BBS9 TRIM13 PRRC2C RBL2 SLC35A1 SNRNP70 ST3GAL4 NCKAP1 JADE3 DECR1 FHIT TFCP2 NBAS TMEM125 ATF7IP ERMP1 INO80D GAS6 SEL1L3 SRSF7 LMLN PPP2R5E LUC7L ABLIM1 INPP4A NRIP1 NALCN PEF1 PRKDC BICD1 VPS52 MICAL3 USPL1 TBCCD1 NT5DC1 MAGI1 FRS2 ANKRD10 WAC MAP4 TOM1L1 CEP95 SRSF11 POMT1 PAPLN PARP8 CEP131 GLCE ANK3 CDON DYNC2H1 ERGIC1 COG3 OCRL EDA ATF7 ZCCHC14 SLC35B1 FBH1 RAB24 PCNX1 IGBP1 WTAP TM9SF4 LNPEP PTPRN2 DYNC1H1 UBXN2B BCKDHB TEX10 TSC22D2 PDCD10 MIPEP PPM1L VWA3B PAFAH1B2 PACS2 NAA25 DARS1 YIPF5 PER2 CCNH CYTIP EPC1 PARP4 SPTLC1 NPAS3 DENND11 CBLB IPO7 ACSL3 CPEB3 RIF1 FRMD5 ERBB4 MCM7 HSPD1 PKIA MITF SYPL1 FAM149A ZNF286A TXNDC9 RUVBL1 MAT2A ARHGAP35 HSD17B4 KHDRBS2 VEZF1 CCDC91 RGS7 TLE4 GIGYF2 RANBP17 GANC NHS TLK2 HNRNPH3 RCBTB1 SLC9D1 EIF4E3 WDR43 FERMT2 TBC1D30 GOLIM4 MGAT5 BMP2K CAMKV GALNT1 PLEKHA5 MT-ND1 LPIN2 NEXMIF CAAP1 PTPRK TSC22D3 RHOA MPZL1 HIPK2 TPP2 TENM1 GDI2 NUBPL PARD3 TC2N CSAD PHKA1 CEL REPS2 CFI ALCAM MTPAP GREB1L FCHSD2 DISC1 PACSIN2 COL24A1 SLC25A26 SEPTIN10 ANGEL2 PPP1CB DENND6A LGR4 MEF2D GCN1 NAA16 GOLGB1 SPDYA APPL2 GPBP1L1 UGGT1 TENT4B ZNF827 ELAPOR1 ATF1 TBCEL FRY SMYD3 PRKN CHRDL1 RAB2A ZNF207 DIDO1 SRPK1 CCKBR IQSEC1 QSER1 MT-ATP6 FAM184A ATF6 GFPT1 IFT88 TOM1L2 DDX21 NRBF2 PPFIBP2 PPP3R1 NRP1 CBS BTBD9 LMBR1 CPQ RELCH STK3 ZNF438 CPNE8 MSRA GATA6 TET2 SRRM2 CNTRL MYH9 ERGIC2 UXS1 RAB7A TRAM1 WDR70 BRD10 PLD1 WDR33 CCDC149 METTL23 MEF2A ANKRD28 CAB39 EIF3A NAV2 SEC63 TBCA CD99 LRRK2 GTPBP4 USP12 AFG3L2 SLC38A3 TAF1 BLVRA CDC42 CADM1 YBX3 ERLEC1 DUSP5 ANKRD13C SAFB ECI1 TCF25 SCAF8 HSPH1 NTN4 SLC25A3 EPB41L4A SYNJ1 GNPTAB PPID PRRC2A PRR14L RALGAPA2 MCTP2 NUCB2 SEC23A STAU1 ARID5B CIPC NCK1 CCPG1 PTPN3 STK38L TBC1D19 BEND7 GATAD2B KIAA1328 SUPT20H TTC39A GMPS MAGI2 EPB41L1 ARHGAP21 SNRNP27 SESN3 DDX50 DDAH1 GOLGA2 ZNF565 DNM3 CHKA PDE11A SECISBP2L AVEN TEAD1 MORC4 AFTPH RAB9A ARFGAP2 SF3B1 TMEM87B GTF3C1 PDE4D RUNX1T1 CCDC25 FIGN NRDC FCHO2 MYO5B MAN2A1 SENP7 NETO1 IL1RAPL1 COBLL1 SLC4A4 SLC35F3 SLC67A1 U2SURP RBM47 VWA2 HOMER2 MYCBP2 ASAP2 NCOR1 PSMB10 GSR STIM1 E4F1 SYNCRIP TMCC1 DSTN DCAF1 ADD1 PLCB2 PIK3AP1 SPECC1L SMAD1 STAM EIF5 NPEPPS TIAL1 TMEM244 HNRNPD CRK PRP4K NIFK COG5 ECHDC2 GMDS ARHGEF11 VPS39 SLC30A5 EGF SNX9 SMAD3 TMTC1 BRWD1 ZFP91 ASXL3 ROR1 DDOST HOOK1 AKAP8 PAIP2B PARL PSPH EIF4B FAR1 STK25 CMTM8 CCSER2 TSHZ1 IGSF11 ZG16 PPP1R13B TCF7L2 SDK2 XPR1 SUCLG2 ATP6V1B2 ZNF25 NFIB UPF2 RPN1 MBTD1 IP6K2 GAB1 GNAO1 MYO6 REXO2 AFG2A UBE2N SAMD12 TBK1 FHIP1A GRSF1 RUSF1 TRAK1 ZFP36L2 ZC3H11A ZDHHC15 KIF5B RASSF3 SPINK1 MAT2B UBR2 KIAA1217 ADAP2 MGRN1 AUH HEXA EIF3H RRBP1 PPA2 CABLES1 KIF16B SMNDC1 NR3C1 PRRC1 AGPAT3 ME3 SORBS2 EIF4G1 MSANTD2 HINT3 GDPD5 MAP3K7 GCLC TXLNG INPP4B DCDC2 TAB2 RCOR1 ZNF407 RAD51C PPP2R5C CEP70 SLC16A7 M6PR NARS2 TRHDE SLC39A8 SEL1L KANSL1L USP16 QTMAN TPK1 EIF2AK3 FTH1 MINPP1 EIF4A1 ENOPH1 VKORC1L1 LRRC7 EIF4ENIF1 HTT PTPRG HNRNPK AAGAB CPD NLK LRCH3 GPHN SLC44A1 LRRC8D NEK11 TRAF3IP2 FAM241A HEATR5A WWP1 NEBL EEFSEC EXT1 MKNK1 MCMBP FARP2 ESYT2 AZIN1 TMEM65 PROSER1 CROT USP6NL SGMS1 NR2C1 GGCX SLC41A2 ZRANB2 SETD2 CELA1 CERS6 GNAQ MAP2K1 MAMDC2 GPD2 ACOT9 WDR26 USP33 MPRIP MCF2L SLIT2 MICU2 MICAL2 TEC PSTPIP2 STXBP6 SERGEF STK24 CERT1 PPME1 KCMF1 VMP1 IGF1R SYTL5 FXYD2 SERP1 DNAJA1 SLC25A30 LARP4 EIF4E NDUFV2 EXOC6B LYSMD3 INSIG2 GNAS XPNPEP3 ZFYVE9 TMEM167A OCA2 CC2D2A KDM1B TBC1D22B INTS6 SLC24A3 GRAMD1A MARCHF6 AP3B1 PRPF38B SNRK R3HDM4 FBXW11 LHFPL2 TPR ONECUT1 USP7 SMAD4 RPAP3 LRIG1 KIZ MAN1A1 CTNNA3 IL34 GCC2 CCDC6 GGT1 YTHDF3 TRPS1 SOX6 ZNRF3 BAZ1A HECTD4 WDSUB1 PNRC1 NDRG1 PTK2B FOXO3 GARRE1 MDM2 LMO2 ARHGAP26 IRS1 ITGB1 RPS6KC1 ENAH ARFGEF1 KMT2C COQ2 GRAMD1B MCTP1 PARN STXBP3 UNC13B PIP4K2A PXK INS ZFR CPT1A GAREM1 IRF8 DPP4 KIAA1671 UBA5 CXADR IL1R1 ZFC3H1 USF1 P4HB AMFR FRMD6 LARP1B SETDB2 ANKS1A RPS6KA3 ZDHHC17 WNK2 KDM4C MTA3 FNDC3A NFE2L2 APBA1 ARHGAP18 NOXA1 CIZ1 ARHGAP44 CREBBP FOCAD ASNS HIVEP2 AP1M1 ARID1B TMTC4 RRAGB ADAM9 NCOA3 ST6GAL1 STRBP EPRS1 MYH10 MAGI3 ARHGAP29 ZFHX4 SNX14 GCAT GTF2I ATP2A2 TXNDC5 UBR1 TSC1 MTMR3 EML5 PLCB1 INTS3 MARK3 PDCD6IP GPRIN3 SEMA3C GRK5 CITED4 SEC61A2 NUPR1 TRRAP LPP SGSM1 AFF1 ITSN2 LARS1 NEXN TBC1D16 KDM4B ZNF706 RASGRP1 KCNJ6 CDK12 ZFPM1 GLUD1 BACE2 REV1 ZBTB4 ZMAT4 DOCK4 CACHD1 JAK1 MARCHF5 SARNP ERO1B KIAA0825 BRD4 TRIM4 ZNRF2 ATAD2B PTP4A1 ZNF704 WDR37 EEF1A1 ACYP2 GRIA3 WASF2 EIF3J RNASEH2B PRRC2B N4BP2 WASHC2A PARG CDK13 SHQ1 CDC42SE2 ACSS3 MAT1A GOLT1B ZNF106 HSP90AB1 DUSP16 RPL7A MARCHF7 CAST CHRM3 MRTFB SLC8A1 SKIC3 ABHD13 WBP4 GPAT3 PIBF1 RAPGEF6 MAST3 RORA USP48 RNF11 FKBP5 NOTCH1 LEMD3 DIP2C SLC25A45 ZC3H13 SEC24A WWC2 PAH HIBCH USP47 TYR UTRN ATG7 ACBD6 PM20D1 XPO1 PRPF40A SUGCT RERE TMEM97 CAPNS1 PBRM1 AK3 CREBZF AQP8 PDK1 DIAPH2 TNKS ADGRL2 MEMO1 NAA35 ITGA1 NARS1 BABAM2 RNF214 NFAT5 RBM33 RLIM PIKFYVE SMIM14 ARNT SSBP3 HS6ST3 REEP5 ZFX LYST VPS13B PRKAR2B CUL2 FGFR1 ABCC4 CDKL1 USP45 AHR PTPN2 YME1L1 IL15 TERF2 ENY2 NIBAN1 ITPRID2 ACADVL N4BP2L1 FLOT1 ESRP1 SIPA1L1 CLYBL FAM76A ACO1 MPP7 ST3GAL6 APBB2 SIK3 RBM25 TBC1D12 GLUL PLA2G1B FAM174B SPG11 ATP11C TPMT GALNT6 CCNC SRPK2 RFX7 SLC20A2 ZUP1 SRSF2 NFKB1 KCNQ5 LUC7L3 TMEM116 CPNE1 TGFBRAP1 ESRP2 RPH3AL HSP90AA1 ATXN2L ADAMTS19 STRN ZBTB20 ADNP TNFRSF21 ZNF146 FBXO9 R3HDM2 TRPM3 AGAP1 CLPS EIF2A SELENOI CCNY FGF12 YAP1 CDC14B MRPL1 PNPLA7 DIS3L2 RBM15 SHPRH TSEN15 TSPYL2 CENATAC ACVR2A GAS1 APH1B TAOK1 NUP155 RANBP2 FAM3C MAP4K4 PCYT1A ABI2 CNBP PDCD4 PCID2 DSG2 SMURF1 GRIP1 ERO1A GRK4 ERCC6L2 WSB2 ENTPD7 SLK FBXO11 ZNHIT6 PI4K2B DRC2 ABR RUFY3 MAN1C1 ABCA5 UBA6 CCNT2 FAM91A1 RAD51B CYFIP1 SRCAP PRKCE ARL5B RHOBTB3 KMT2D FTO TM9SF2 LTBP1 TRAPPC10 CATSPERB TFDP2 ATRX DCUN1D5 TASP1 GHR NCOR2 TULP3 CKAP5 CDADC1 RAD21 LMO3 PIGU OXR1 AKAP9 SLMAP SHROOM2 ALDH7A1 MSL2 HCN1 TAF1D CEP350 HAUS5 MTSS1 SINHCAF ALDH1A1 GLS2 MARCHF8 FUBP3 CCSER1 KIF13A TTC7B LIMCH1 PARM1 CCT6A ZMYM4 SLC12A2 FGD4 UVRAG MAP3K21 PPP1R10 HSPA8 GDPD4 HDLBP ILRUN PPM1K TTLL7 PCMTD2 CAB39L RAD18 FBXL17 ULK2 CALM2 HMGCS2 ATXN7L1 OTUD5 KYAT3 IFT81 SLC41A1 OGT AKAP10 STT3A SMARCB1 SLAIN2 OSBPL1A ARID2 FAM168A TOP3A SLC9A8 STARD4 CENPC ZFAND5 EPB41 TRPC4AP CHM AHCYL2 PHRF1 MAST4 WDR44 WWC1 PPM1B SHMT1 LENG8 TRMT13 SORBS1 ZDHHC14 PIK3C2G USO1 INTS8 TBL1X MOSMO CLN3 GAB2 PHF3 SEPTIN7 FKBP11 MT-ND2 NAP1L4 CDK8 PITPNC1 SLC2A13 CRACR2A DNAJC24 TNS3 ABHD17B PPP4R1 CLPX TRIO ATP2C1 RAP1GAP2 OSTC THSD4 HNF4G HYOU1 UBL3 PTBP3 ORC5 TTC28 PPP2R5A SLC38A9 UBE2E1 PDCD2L KMT2A ZFP1 SEC24D CELF2 DAZAP1 SH3RF3 PLCH1 GKAP1 ST7 B3GALNT2 GALK2 RNF43 SF1 PLCL2 RAVER2 TBC1D1 APOOL UBE2H ZMYM5 HDAC4 SUB1 UBXN4 TOB1 MT-CO3 MED13L RASGRF2 ZSWIM7 XPO5 CCDC138 N4BP2L2 DCAF6 EEA1 NPTN HLCS TMED10 GNG7 NBEA DCAF11 FGD6 PMS1 CHN2 MAP2K5 LYRM4 PPIP5K2 RREB1 EPAS1 SON PNLIPRP1 YES1 MLLT3 TLK1 ZNF260 PIGR PSD3 DOCK7 FNIP1 SLC39A14 GPATCH2L PPP4R4 HMG20A SFXN2 LRMDA ZSWIM6 CAMTA2 CTRL SLC37A1 BMPR2 CBL USP34 ERP27 DST CLPB ATG3 PDE3B NUCLEOLIN CPM RSRP1 ACAD9 NR2C2 FOXP1 ACVR1C FHIP2B MAGT1 KLHL13 GIT2 ZNF248 ARHGAP24 MNAT1 CNOT11 TRIM27 FHOD3 CDKAL1 WDR72 SH3RF1 OGA KIF12 HFE PCLO CACNA1A MYO1B SPON2 SREK1 RAB21 FRYL VPS13C TP53INP1 ZBTB44 STOX2 AEBP2 SSH2 KCNB2 MT-ND5 GRAMD4 DDX10 SRSF6 PDPK1 MT-CO2 ZC3H14 ABL2 DDIT4 DCAF5 MACO1 SARDH PRUNE1 ODR4 KIN ITSN1 PUS10 SLC16A2 CD2AP NINL TANC1 CNTNAP2 PABPC1 NF1 SEH1L VAPA PRKAG2 LARGE2 MCOLN2 TACC1 MARVELD2 ATR CAMK1D RALA MAP2K4 SYNPR DTNBP1 INPPL1 ADD3 RNASE1 FLRT2 GCNT1 CNST GBE1 SND1 SDSL COPG1 FANCA CCDC50 SLC12A6 HACL1 TARS1 CBFB RIOK3 CSNK2A1 SPAG9 TACR1 UNC13C USP24 UBAC2 GNB5 SREBF2 TARS3 UGDH BICRAL P2RX4 TMEM64 PTPRM FMO5 DHX29 EIF5B CEP89 AHCTF1 MARF1 VPS13A ERBIN XKR6 SLC25A13 VCL CACNA2D3 WDR7 IARS1 GPALPP1 VEGFA MSMB CCDC112 NXN JPH1 RMDN1 HNRNPH1 MBD5 DLG1 DDX17 TANGO6 ASB3 CTNNAL1 BCLAF1 ZBTB16

Column: 41467_2023_44186_MOESM5_ESM.xlsx-FigS12B_bot-gene_convert
Caption: Source Data
Genes (516): ADAMTS9 GLIS3 STIM1 RTN1 PREX1 CEL PTPRR FBN1 FCHSD2 STXBP6 FGFR2 SOX6 ITPR2 SDC2 PDE1C AXL PDZD2 COL15A1 PLCL1 DLC1 RGS17 TMTC1 MAP6 PLEKHG1 HDAC7 ITGA9 ZNF608 FRMD4B MYO16 MYLK HERC3 RBPMS COL8A1 DNM1 CNTN4 PLIN1 GALNT18 KANK1 TTLL5 NOTCH2 JAZF1 FYN NRP1 SIK2 SLC8A1 TTLL7 CORO2B TENM3 PLXNA4 SLC16A12 SORBS2 NID1 SIPA1L1 MED12L DIAPH2 SYNE1 MYO1B KLF12 IGF1R PAH MAML2 COLEC12 PITPNC1 HMGCLL1 GALNT13 GPC6 SLC16A10 PAX6 SMOC1 SORBS1 PLCB1 DST IFRD1 ARHGEF38 NEURL1 BICC1 RBMS3 LIFR VAT1L NTRK2 PTK2B SSBP2 PDCD4 LIMCH1 ARHGAP10 UNC5D FSTL1 EGF GRID2 TBC1D4 UNC5C CHGA IGFBP7 ERO1B WDR72 UNC79 SLC7A14 DPYSL2 PARP8 CLIC5 RAPGEF6 SPON1 PRICKLE2 SCTR NPR3 PI16 NAV3 GNAQ TNS1 KAZN COL4A1 STOX2 ARHGAP26 ANKH OPRM1 RFTN1 EFNA5 LAMB1 GAD2 GRB14 IGFBP4 GALNT16 PARVA LRMDA PTPRD THSD4 EML6 LGALS3 CCND3 SDK1 PPARG CTNNA2 MAN1C1 BNC2 SIDT1 GRIK5 FLRT2 ST6GAL1 TPD52L1 PAM LAMA2 BTBD9 SLCO5A1 KCNJ6 CPNE8 PIP5K1B PPFIBP1 ZFPM2 STARD9 SNX29 CHD7 SLC24A2 CBFA2T2 PKHD1L1 MAGI3 TRPS1 SLC25A34 TNIK SERPING1 NALCN TMEM178B WIPF1 CRIM1 DIP2C CFD PRKCA UTRN ANXA2 ADAMTSL4 PRKCE MRC2 PRKD1 NBEA PPARGC1B DCN ZNF462 VIT ADGRB3 PALD1 ELAVL4 SHROOM3 TCF4 AFF3 CACHD1 TSHZ2 TRIO HEG1 TBC1D1 SNTB1 TGFBR2 GAS7 ATP8B1 ENPP2 TTPA DSCAM MARCHF4 EPB41L2 DMD IL17RC KCNMA1 SRPK2 GSN MLXIPL ABTB3 IRS1 ITPKB MAP1B LRRC8D ANKRD33B PHACTR1 C7 MTSS1 COL1A2 FBLN1 RNF217 SAMD4A ETS1 CELF3 SNAP25 TTC28 PECAM1 SH3RF2 ST3GAL6 ME1 TLN2 MAML3 LAMA4 AGAP1 SEMA6A VEPH1 CNNM1 ITGB3 GPR158 RABGAP1L CPQ PHLDB2 ZNF521 ST18 TOX2 TNFRSF19 TSPAN5 CTNND2 INTS6 PPM1H SLIT3 PPP1R9A LTBP4 APBB2 MTCL1 HOXA3 BACH2 PDE8B SEL1L DPT SCARA5 BCL2 GFPT2 PIK3R1 LMO3 DENND2A UPK3B THRB TOX FOXO3 ELAPOR2 COL3A1 JARID2 CPA1 RASGRP1 PLCXD3 LTBP2 RASA3 TTC7B CPE COL6A3 LPAR1 TIMP3 IGDCC4 GALNT15 NOVA1 CALD1 KLF2 IGSF11 ZEB2 AGBL4 CD34 STARD13 KLF7 SETBP1 PKHD1 PXDN CTRC SEMA6D RBMS1 ACSL1 PPP2R2B ADAMTS12 TGFBR3 CPA2 PTPRM PRRX1 COL14A1 EDEM1 PCSK5 LURAP1L SNCA CADPS DEPTOR CELA1 MCC RANBP17 DISP1 SCGN TGM2 PALM ABCC8 FOXO1 STK39 DAAM2 SOX5 C1S VSTM2L ADCY5 MCTP2 ROBO1 VWF MECOM ZBTB7C MYO5C NGEF PDE3A BOC GMDS ALCAM SLC4A4 GRIP1 FGF10 ARHGAP29 SMPD3 PLXDC2 ETV5 ART4 GATA4 ARHGAP31 CDK14 CERKL NFIB KSR2 EBF1 AMOTL2 PMP22 FBLN2 ABCC9 ZCCHC24 SGCD AKAP12 DYSF MMP16 TSC22D1 SCG3 WWC2 RHOJ GHR PKIB MSRB3 MAPK10 RGL1 SCFD2 LPIN1 PDLIM5 TEAD1 CACNB2 TIMP2 EBF2 EPB41L3 XYLT1 PBX3 PKD2 DNAJC6 PDZRN4 NRXN1 PTPRB INPP4B ABCA1 PRKAR2B ANO6 SBF2 ZNF609 FHIT EIF2AK3 PIEZO2 CREB5 NCOA2 FNDC3B CCBE1 ST8SIA1 CDK6 LRRC8C KIF5C PLCL2 FSTL4 SH3RF1 FGFR1 CADM1 PCLO CTDSPL SPTBN1 PTGER3 FGF12 SGCE PLA2G1B PLAC9 TOM1L1 SLC43A2 ACLY DTHD1 FNIP2 C4BPA CACNA1A PDGFRB NEDD4L IGFBP5 RGS9 TNXB MEIS2 TCF7L1 ABLIM1 NAV2 EDA COL5A2 KCTD8 SULF1 CASR GRIA4 PDGFC LAMC1 SH3D19 CD36 NR3C2 LRP1 ABR UNC80 GNG2 MYOF G6PC2 TC2N COL5A3 SPATS2L COL4A4 TRERF1 RRBP1 CTRL ADGRD1 SASH1 RFX3 SNAP91 PDGFD ANTXR2 INPP5F LHFPL6 DAPK1 NAALADL2 CPED1 CACNA2D1 ASPH ETV6 ARHGAP6 SRGAP2 ARHGAP18 CSGALNACT1 KCNB2 NOL4 PFKFB2 GNAI1 NFIA BAZ2B COL6A2 NTN1 DACH1 CACNA1D ZNF385B PFKFB3 SEMA3E PCSK1 ARHGEF3 WWTR1 CD44 RASSF8 RIMS2 PPARGC1A SLC4A10 SVEP1 PDE1A HADH RUNX1T1 CELF4 COL27A1 KALRN PARM1 FLNB LRRC49 DNM3 RASSF2 PRDM6 RAD51B NXN LIPE SVIL SLIT2 COL4A3 PCSK2 ADIPOQ PTPRG TCF7L2 ATP2C2 ARID5B

Column: 41467_2023_44186_MOESM5_ESM.xlsx-FigS12B_top-gene_convert
Caption: Source Data
Genes (1196): IGFBP6 ARAP2 TFCP2L1 RIN2 GRAP2 GREB1 VAV3 RHOBTB1 RASA3 NFIB PTPRB ADCY10 SYN2 RABGAP1L FNDC1 ELOVL5 FLT4 PTPRK OSBPL10 EDA PITPNC1 ANXA4 SPATS2L MAMDC2 ALS2 MCTP2 CASP8 TTC21B PLA2G7 AEBP1 TMEM178B NRG1 HYCC1 CHST11 PKIB WWOX PTPRR MTSS1 ROBO1 NCALD CREB5 CDH12 MX2 KCNB2 HOXA3 PPM1H SGCE PDGFD PDE1A MYO5C EYA4 ACACA PTGER2 RFX6 ETS1 KCNG3 DIAPH2 ADAMTS2 TULP3 RECK IGFBP5 SH3RF2 DAAM2 RGS7 STXBP5L LAMA2 TMEM108 PFKFB3 ARHGAP6 COL6A5 TMEM117 LPL RBMS1 MAML3 EBF3 SERPINF1 CD36 HS3ST5 FSTL5 NCEH1 ELN NEDD4L ACSL1 FGF12 COL8A1 ABCC8 OXCT1 ANXA2 CD55 LPAR1 SNCA ITGB5 SYT14 TOX DMD PLEKHG1 ACVR1C IPCEF1 PDE11A FLNB GALNT10 TMEM164 IGF2BP2 PHF14 GAP43 PELI2 CACNA1A C1R PACS1 PLCB1 C4BPA AHI1 NBEA MCTP1 PEX5L LYPD6B ADAMTSL4 SIM1 CLDN15 CACNA2D1 RAB31 OLFM2 ZNF385B DISP1 FGF14 FAM110B SSH2 ENG SNAP25 EFNA5 MAN1C1 GALNT16 LGALS3 ADGRD1 NEK11 PTPRQ ARHGAP18 PLA2G1B ADAMTS14 FBLN5 A1CF YAP1 CPNE4 TSC22D1 RFX2 TNIK BMP6 HIVEP2 TBC1D1 CLEC1A GRIA4 KCTD1 GNAQ THEMIS TOX3 BTBD9 SRGAP2 PTGER3 IGDCC4 IRS1 PTPRN2 ADIPOR2 EML6 LHFPL2 VCAN SIK2 SEMA6A ARHGAP31 SLC26A7 ABCD2 NEUROD1 PRICKLE1 SCIN ATP2B2 COL3A1 AFAP1L2 MAT1A BLNK ADAM19 ANKH SAMD11 CHN1 FAM81A FNIP2 RASSF8 ZNF521 UNC79 ZNF532 SPTAN1 NELL2 VTI1A ARID5B EXT1 CAMK1D ABCA1 DNAH2 DSE DACH1 DCN GULP1 SIPA1L1 LUM MEF2C ELAPOR2 TRIO COL4A4 STXBP6 KCNMA1 DACH2 STIM1 TMTC1 NAV3 CLIC5 PACSIN1 PHLDB2 MCUB P4HA1 INPP4B GPAT3 CTNND2 PDE10A DCDC2 OSBPL3 KIF5C SNRPN FARP1 CD44 RASGEF1B TGM2 ST8SIA4 RASSF3 FREM2 NAALADL2 SYT10 MCC CEP152 PYGL RASGRP1 DDHD2 SAMD4A HMGA2 ANKS1B ABR STON2 SLC8A1 GPR158 SHROOM3 EPHA6 SLC43A3 CPED1 KLF2 PDZRN4 IRF8 FYB2 AQP7 ANO4 PCOLCE2 CACNA2D3 PLPP3 CSRNP3 PTPRN MYLK SLC39A8 TIMP3 ANXA3 PDLIM5 SBF2 FBN1 FILIP1 PREX2 ID1 NTN1 MMP16 HEG1 SLC16A12 UPB1 ME1 ANTXR2 CSGALNACT1 OSMR PALMD PFKFB2 P2RY6 OSBPL6 ACACB FRMD6 CCDC85A KAZN DDAH1 ASTN1 SCGN SYCN PDCD1LG2 MPP7 BAZ2B KIAA0825 IL33 LUZP2 UGDH GMPR ARHGAP42 LAMB1 LAMA3 ARHGAP28 MLLT3 NAV2 CALY ALDH1A2 ERG HMCN2 FSTL1 RAB3B EGFR ST6GALNAC5 EPHA7 MEST CDH18 GSN COL15A1 PNPLA2 ST18 MID1 TGFBR3 DPT GALNT18 PECAM1 GATM BICC1 EGFLAM DOCK4 RFTN2 ZNF462 COL6A3 PARP8 SGCD SEL1L SYT13 RGS9 PPM1L NCKAP5 SPOCK3 DAB1 GNG2 ETV6 TRPS1 KANK1 PRR16 SEMA3D SSBP2 HS6ST3 NPNT SSPN GALNT15 PTPRC PIP5K1B PLCXD3 WT1 COL5A3 NTN4 PTPRM RASGRP3 TCF4 CFAP221 HK2 SLC4A10 AFF3 GCNT1 PKD2 PPP1R9A ITIH5 RYR3 CNNM1 SERPING1 XYLT1 BANK1 COL9A3 TMEM163 CAMKMT CWH43 EPHA3 MARCHF1 DMXL2 PDE1C KSR2 FGF1 MGLL CTNNA2 RAD21 SOX5 SLC1A3 ANK2 AMPH PHLDB1 MSRB3 KLHL14 HADH RHOJ SLC30A8 GRIA2 BEST3 PRKCE ANO6 JAK2 MEIS2 FRMD4B NR1H4 RBFOX1 SERPINI2 RAD51B CPQ PROX1 THRB ITGA4 RIMS2 SLC4A8 CALN1 G6PC2 SLC4A4 TLN2 FGFR1 HTRA3 LTBP1 CADPS PDLIM3 BCL2 ZEB1 PCDH15 LYN MLXIPL TRIP10 FFAR3 TCF7L2 TANC2 HEPACAM2 CFD EEPD1 PLCH1 GAD2 PRKD1 GIPC2 SLC10A6 TRPC1 PAM PLD1 ITGA9 NOTCH2 KIAA0408 CTRL KCNQ5 KLK1 DOK6 FSD1L LPIN1 UNC5C EIF2AK3 PTK2B RIPOR2 CTNNA3 PPP2R2B LYVE1 ADAMTS16 MPDZ RIPOR3 SLC16A7 PAPSS1 SDC2 GATA4 SLC13A1 SASH1 PPP2R5A PRAG1 LAMA4 TRIQK RASGRP2 HS3ST1 SNTB1 KLHL6 PSTPIP2 GLIS3 TNNT3 NCOA2 KANSL1L CEL PKD2L1 MFAP5 MAP2 DPP10 TIMP2 ACER2 HMGCLL1 ST8SIA6 MRC2 IKZF1 CCDC63 NID1 ARHGAP23 CLIP4 CYFIP2 TMEM65 SEMA6D ACLY AKAP7 RUSC2 GPM6A KALRN COL27A1 ADIPOQ PRKCH COL4A2 PDE8B GCH1 PAX5 UTRN HDAC7 LIPE TTC7B ALDH1A1 CYGB KCNH8 CCND3 PC FYN EYA2 CLVS1 KCNQ3 THSD4 ANKRD33B DOCK5 PKP4 GPAM PPFIBP1 C1S CPB1 LAMC1 TTC28 CDH13 RSPO3 TRERF1 ABCC9 EPB41 ELOVL6 ZBTB7C TCF7L1 CADM2 MBNL1 ABCA13 NPR3 SIDT1 FN1 GFPT2 ADCY5 GPSM1 SCARA3 PCSK1 SLC35F4 HOPX APBB2 MCF2L2 DIP2C ASTN2 LRRC7 KCNMB2 ADAMTS18 TMTC2 MAP1B NEDD4 SSBP3 GRK3 MOB3B RRBP1 MAMLD1 NEK7 PDGFC CPA1 CACHD1 PAH RFTN1 SYNPO2 THSD7A GAS7 ANKRD44 LIPC GPC6 DPYS TAFA1 CTRC TEAD1 ROR1 PTPRD NET1 MSRA APC KCTD16 CELF4 SULF2 MYOF MDGA2 LRMDA BMP1 INTS6 RGL1 PCED1B ST3GAL3 CTDSPL ME3 LRRC8C PLEKHA2 SLCO5A1 ARHGAP40 TRIM9 OCA2 DEPTOR RNF150 ASPN VIM SVEP1 RGS17 NRP1 RCN3 SLC35F3 MYO16 PPARG NTRK2 SCRN1 ARHGAP26 TTC39C ADGRB3 DOCK3 ANO2 OPRM1 PLCL1 FMN2 PPP3CA LMO3 DPP4 PPFIA2 ARHGEF25 SCG3 NOVA1 SVIL SLIT2 UNC13A PIK3AP1 KCNH5 SLC16A10 SRPK2 SPTBN1 STOX2 MYO5A AGAP1 NTM PDE2A PIK3R1 PREX1 PALM CNTN1 CAVIN1 PRICKLE2 SH3BP5 C7 NRG3 GLCE VGLL3 EHBP1 KCTD8 EMB FGF10 DOCK11 GALNT17 PI16 SRGAP1 SETBP1 RBMS3 GLS CD34 RAD18 RRAS2 NOL4 PLIN1 NDRG4 LRRC8D HIPK2 RADIL ATP2C2 NALCN DST ANO3 FRYL MEIS1 MAPK10 PGM5 GALNT13 DNM1 COL4A1 HPSE2 BMP3 GPR155 NRIP1 ADGRF5 DAPK1 VSTM2L LPAR3 MARCHF4 SMAD6 GRM7 FASN ARHGEF3 STARD9 FKBP5 CLSTN2 DTHD1 ENPP2 ERBB4 SLC43A2 CALCRL RASSF2 TSPAN4 RANBP17 TFPI2 GPRIN3 SAMD12 STARD13 EGF PTN ATP8B1 PDE4B KCNJ6 SAMSN1 HDAC9 TTLL7 ITGB3 NRP2 SWAP70 SPON1 DNAH14 PDGFRA MAML2 AP1S2 MAGI1 LDB2 SDK1 UPK1B SH3GL2 SYT1 DOCK10 ABAT MAP3K20 SV2B CYTH3 ZFPM2 TSPEAR PTPRJ WIPF1 HNF1B AKAP12 TEAD4 FAM171A1 NELL1 MOXD1 AGMO SCFD2 SLC2A2 TTLL5 GHR WWTR1 CCDC170 DNAJC6 TPD52L1 ERO1B MAP6 UPP1 TEK IKZF3 RFX3 JAKMIP2 PHACTR1 IFRD1 TNFRSF19 BMAL1 ST3GAL5 IGSF11 MAN1A1 HS6ST2 HCN1 CHGB PTPRT ARHGAP29 SEZ6 LRRC49 INS SLC7A2 LTBP2 RBPJ CACNA1D EBF1 DPYSL2 FGD4 TTPA FLI1 TEC LIMA1 CD9 APBA1 TMEM170B ADCY4 PTPRZ1 RALYL LIFR MX1 CDK6 MYO1B SH3RF1 NRXN1 SOX6 GMDS COL12A1 PIEZO2 RASA2 JAZF1 CELA1 PPP4R4 LURAP1L RASAL2 SCN2A PLXDC2 VWF GABRB2 CELF3 SEMA3C TOM1L1 EFEMP1 KCNK5 TMOD2 ANGPTL4 EPB41L3 FCHSD2 SRGAP3 ITPKB ROS1 FRAS1 ADAMTS6 BACE2 RIMKLB SLC38A4 KCNK10 ZBTB16 FGF7 PAX6 EPB41L2 ENPP1 RUNX1T1 WLS AXL DOP1B DYSF ABCA4 LEF1 ETV5 PALD1 GRID2 STK32A ADCY2 FLT1 PMP22 ZNF804A BICD1 SLC6A4 CXXC4 PDE3A PRRX1 NEXN BRINP1 ST6GAL1 ADAMTS1 AMOTL2 KCNJ3 CDON NXN LHFPL6 PKHD1 PDCD4 TBC1D9 RHOH MTCL2 DSCAM ASPH ADCY9 PARVA CACNB2 TENM4 SLC7A14 FRMD5 BCL11A UNC5D ELAVL4 RCAN2 CSMD3 MAPK4 DENND5B ZEB2 ART3 IL17RD FNDC3B FBXL7 AUTS2 CADM1 DCBLD2 SH2D3C PPARGC1A ELF1 ANXA1 TMCC1 SYT7 SLC60A1 VIT CALD1 ILDR2 TSPAN5 VEPH1 CNKSR3 NETO1 HIP1 CPE KIF12 PTPRG BCAM ZNF608 ST3GAL6 ZNF609 RAB20 SNAP91 SLC24A2 OPCML GCG SLC25A34 PDZD2 TMEM131L FMNL3 RBPMS EPAS1 BNC2 TENM3 COLEC12 AGTR1 TMEM255A TC2N TNXB LRP1 CAMK1 MECOM HMGCS2 GRIP1 SLIT3 TBC1D4 STK39 CDK8 HERC3 TOX2 NFIA PRKG2 PBX3 CDH11 CERKL CEP170 PPL PPP1R16B ALK PLA2R1 ADAMTS9 PIK3C2G CORO2B MEDAG TSPAN18 AGBL4 ALCAM DKK2 IL7R ARHGAP27 FBLN1 TNFAIP8 PDGFRB CASR MCOLN2 GRID1 COL1A2 PFKFB1 VWA2 RNF217 GNAI1 COL5A2 PTPN14 BCAR3 RGS6 DAPL1 IL34 SMOC1 VAT1L SLC7A8 HACD2 SORBS2 CPNE8 MED13 SNED1 CD84 GAB2 ITGA11 MB21D2 XKR4 BOC PDE7B COL4A3 P3H2 KIRREL1 PXDN ELP4 ZMAT4 KCNJ8 GFOD1 SH3D19 RAPGEF6 SORBS1 PCLO ADD3 COL6A2 PPARGC1B INPP5F JARID2 SMPD3 SMYD3 FHIT CATSPERB NEGR1 LRRTM3 PTGIS PCSK5 DPYSL3 RTN4 FSTL4 COL24A1 LRCH1 UNC80 GNAL GRB14 SCARA5 MEIS3 COL14A1 PAPPA ABLIM1 BMPER TNS1 EPB41L4A IGFBP4 MYT1L CORIN S100A4 NR3C2 IGFBP7 CRIM1 PRKCQ FOXO3 ALDH1A3 ATP1A1 CHD7 ZFHX4 PRDM6 DENND2A GATA3 NOX4 FBLN2 CPA2 MAPT RTN1 PLXNA4 CCDC198 DLC1 CAV1 FGD5 RAPGEF2 MXRA8 SNX29 PRKAR2B PDE8A GPD2 SKAP2 CDKL1 BCL6 PKHD1L1 BCAT1 SLC16A9 CNTN4 NALF1 ITPR2 KLF7 PARM1 UCKL1 CHN2 CAVIN2 RERG CES1 ADGRA3 PLAC9 NFATC4 ADAMTS12 AK5 CDK14 WWC2 SLIT1 EBF2 BMS1 TSHZ2 KLF12 KCNT2 TMEM63A TUSC3 MGAT4A CFTR NGEF SLC22A3 FOXO1 MAGI3 DLGAP1 SNTB2 GRIK5 PODN ARHGEF38 PCSK2 LTBP4 PHACTR2 TGFBR2 ARHGAP10 CA2 EDEM1 PRKCA TGFB2 TLE4 ITGB8 CCBE1 BACH2 MED12L ART4 RORA GRIK2 CBFA2T2 ADGRA2 ZCCHC24 LIMCH1 ZNF423 SULF1 WDR72 RUNDC3B CHGA FGFR2 IMMP2L PLCL2 DDR2 PRTG FLRT2 SAMD5 TNFRSF1B PIR IGF1R KCNIP1 F8 CNTNAP2 EVL IMPA2 RNF152 UPK3B SCN3A NCAM1 ANK3 ZG16 TBC1D19 ACYP2 SEMA3E ADAMTS5 SCML4 ST8SIA1 CBFA2T3 SUPT3H SYNE1 PDE3B GLIS1 ARHGAP25 GBE1 PLAGL1 ABTB3 DNM3 FHL1 ADAMTSL1 IL17RC NEURL1 MTCL1 EMILIN2 UST SCTR
